Source: Rummagene, which extracts columns of genes from supplementary tables. Genes are given as human symbols even where the study used another organism, and not in the table's order.

Genes (12): TPI1, PPIA, MIF, SPP1, PLAT, HBB, ACTB, UBC, INHBA, PRDX2, SPARC, S100A6
Column: fendo-11-00401.nxml--Gene_name
Caption: proteomes (Table 2). Of those, 13 proteins were detected in a significantly altered abundance (**Table 3**)  List of the up- and down-regulated proteins in Sertoli cell medium after stimulation with the different FSH preparations plus testosterone, compared with testosterone treatment aloneINHBAPLATTPI1ACTBUBCPRDX2PPIASPP1HBBMIFS100A6SPARC

Paper: PMC7314925
